Paper: PMC3364488
Source: Rummagene, which extracts columns of genes from supplementary tables. Genes are given as human symbols even where the study used another organism, and not in the table's order.

Column: fnagi-04-00008.nxml--Gene_Symbol
Caption: older peripheral retina. There are 34 genes that were expressed at higher levels (Table **8**)  Genes highly expressed in old compared to young peripheral retinaENPP2CCKSLNRPS26OGFOD1LAMA3ZNF43MT1MRPL31LRRC57PI15MXRA7RSU1TDRD6ZBTB1CDC42REV1RREB1GAS7ISYNA1TYMSARHGAP29ZDBF2PDP2C18orf1SS18SLC6A6CRYMFABP4HNRNPUDCXEZH1MT1GNLRP2
Genes (78): SCN1A, ANXA2, KIF5A, DLC1, SCD, TMEM163, RBPMS2, NEFH, HTATIP2, COL4A4, ANK1, MCTP1, ENTPD3, GNAS, POU4F2, HDAC9, EBF3, SV2C, LSS, LPIN1, THRSP, LRFN5, STMN2, MAP1A, NRN1, AHNAK2, L1CAM, LRRC8C, EIF5A2, EPHA4, LDLR, MICAL2, RBPMS, CLSTN2, SERPINE2, IRX2, BEAN1, VAMP1, SCN4B, NEFL, EOMES, CNTN2, HS6ST3, DHCR24, VSNL1, POU4F1, KCNN2, KISS1R, NMNAT2, MTHFD2, TPBG, IRX1, ELAVL2, EBF1, SRGAP2, SULT4A1, SLC17A6, SNCG, CHRNB3, PMP2, POPDC3, PPP2R2C, RGS7BP, FABP3, SCN1B, FAR2, NEFM, RAB15, GAP43, CHRNA6, PRPH, RIT2, SRPX, RAB37, GLRX, CPLX1, ELAVL4, ADCY3

Column: fnagi-04-00008.nxml--Gene_symbol
Genes (34): MT1G, SS18, HNRNPU, RPS26, LDLRAD4, SLN, NLRP2, EZH1, GAS7, DCX, RREB1, ARHGAP29, PI15, ENPP2, PDP2, RPL31, LAMA3, LRRC57, MXRA7, TYMS, REV1, ISYNA1, ZNF43, ZDBF2, CRYM, ZBTB1, RSU1, FABP4, CDC42, MT1M, CCK, SLC6A6, TDRD6, OGFOD1
